Source: Rummagene, which extracts columns of genes from supplementary tables. Genes are given as human symbols even where the study used another organism, and not in the table's order.

Genes (6): PMAIP1, BAK1, BBC3, BCL2L11, BCL2, BAX
Column: ijms-22-07054.nxml--Primer_Name
Caption: and amplified products of each gene used in the present study are shown in **Table 1**  Primer sets for qPCR analysisβ-actinType II collagenAggrecaniNOS (NOS2)BIMPUMANOXABcl-2BAKBAX

Paper: PMC8268809
